Gene lists read by software from the paper's tables and supplementary files (Rummagene). Names were converted to human gene symbols, whatever the organism studied; row order is not kept.

Genes (106): FOXO1, ARHGEF15, CDKN1C, RGS2, HSP90AA1, SGK1, SH2D3C, EBF3, SASH1, ARIH1, HDAC7, FAM50A, ANKRD12, NR2F2, CDKN1A, SH3PXD2A, MAFB, SLC25A37, ADD3, DYSF, CCND1, ATF4, ID2, ANKRD11, CSKMT, LMNA, FAM133B, SCAMP5, AHNAK, BOD1L1, BBC3, FOSB, HSPH1, SLC38A1, DDB2, BRD4, TNFRSF10B, HOXB5, ARID3A, PTPRM, STARD9, F2RL3, SHANK3, NUAK1, IER5, RGS16, NKTR, JUN, RGS12, SCN9A, SLC38A2, HOXB9, NR4A1, PPP1R15A, RFX8, TLE4, MBD3, DNAJA4, SMARCA4, CCNL2, PRRC2B, HSPA1B, MAP4K4, SESN2, DOCK4, INTS6, PLCG1, HEXIM1, PIEZO2, PLEC, CHD7, HSPA6, LIMD1, FOS, GUCY1A2, GYPC, GADD45B, DYRK1A, PHPT1, NABP1, SEMA6B, USP31, ZFHX3, DNAJB1, APLNR, ZSWIM6, HSPA1A, JCAD, PPM1F, MDM2, MACF1, HES1, EGR1, MME, ZMAT3, MAFG, IER5L, SVIL, HECW2, ITPKB, SRGAP1, DYNC2I1, PLCG2, TBX1, FMNL3, NOM1
Column: 41536_2025_418_MOESM6_ESM.xlsx-Capillary_5-gene

Genes (121): DMXL2, TNF, EMILIN2, CD84, PAG1, ITGAM, DPYD, MS4A7, EVI2B, NCF2, PTPN6, BAAT, TBXAS1, MFSD1, C1orf162, LIPA, ITIH3, SYK, CYRIA, OLR1, CLEC7A, TMIGD3, A1CF, MSR1, CLEC12A, MS4A4A, SLA, RNASE6, PLBD1, MERTK, C5, FGB, SYAP1, PLAC8, RNF149, SLC11A1, SNX6, MYO1F, TF, FMNL1, KCNK6, ADGRE2, ATF5, ADA2, ARRB2, LAIR1, ADAMTS2, CYBB, MACROH2A1, CD53, CD4, CXCL16, PLTP, CREG1, APOB, IL10RA, CSF1R, SLC38A4, GPCPD1, SLC13A5, IGSF6, DOCK2, C9, BLVRB, SERPINF2, FMN1, MXD1, NCKAP1L, CD164, NLRP3, GK, CYP2E1, C5AR1, HPX, IRS2, WAS, CMTM6, IFI30, PRKCB, SPI1, CD300E, BMPER, THEMIS2, ITGA4, BASP1, CLEC4M, HP, LILRB3, HCLS1, AGT, TUT7, SERPINC1, MPEG1, HPD, FCGR2A, ME2, HAMP, VTN, CPS1, VMO1, ADAP2, MMP19, APBB1IP, HCK, RNASE2, ALOX5AP, C3AR1, POU2F2, TMEM37, ATP6V1B2, CYP2C8, SLC1A3, RXRA, FGD2, MYO1G, SLC7A8, SLC16A6, NPL, C5AR2, PLG, GPR183
Column: 41536_2025_418_MOESM11_ESM.xlsx-Tissue_marker_genes_human_ECs-Liver

Genes (197): HMGCR, RTN1, CHID1, SLIT2, GOLM1, CPED1, ATF7IP, EFHD2, PSTPIP2, FRMD8, ARHGEF40, WIPF2, PLEKHG5, PRKAR2B, SIPA1L1, PEAK1, CACNA1C, ZMYM4, MEPCE, CCM2L, TMEM150C, CIT, TMPRSS9, PANK3, RGS14, SNX16, CYP7B1, SERPINA5, KIF17, ARHGAP23, PSD3, KLF10, SMC4, FAM178B, HADHB, PCSK6, BICD1, ERCC6L2, PPP1R35, JAK2, LRMDA, BIRC6, AKT1, CIDEB, SNTG1, EHMT1, ELMO1, UBL3, ZNF347, OSBPL9, ARHGAP12, MARK3, CCDC88B, ANKRD33B, PPBP, VEPH1, TBC1D9, PTPRN2, ANKDD1A, MICALL2, TBC1D4, SDK1, MAP3K7, MEST, SLC6A8, RNF11, ARHGAP28, ABCA8, TBC1D5, SMOC1, PLCE1, TIMM44, RNF187, EPHA7, SACS, CANT1, SLC2A4RG, PF4, ZBTB7C, CD38, NUP50, SEPTIN6, PRP4K, ITPR3, WNT5A, NDUFS1, LPCAT1, CTNNBL1, NETO2, PRR5L, USP48, STAT1, RNF150, SCUBE1, ADAMTS5, UBN1, ZNF160, MRFAP1, EWSR1, DUSP3, KIAA0232, TSPYL1, EEA1, RHOBTB1, DENND1A, FAM110B, ING3, C2CD2, NBEA, MOB3B, CDH4, FAM124A, UBASH3B, PTPRH, PRKACA, VSTM2L, LRIG3, ZNF451, TNFAIP1, CALHM6, DZIP3, MYEF2, SECISBP2, SULT1B1, PPP2R5A, MGRN1, CDH2, SELENBP1, MFHAS1, SRGAP2, FDXR, WSCD1, DENND2D, SLF2, SH3PXD2A, MYO15B, PDE9A, RPH3AL, CD8A, VPS13A, NAV3, SPECC1, STMN3, DHRS2, PPP1R13B, KIF19, AFAP1L2, CRIPTO, ZNF638, THRB, MYO9B, POLE, C1orf115, FHOD1, RNF144A, GABBR1, GIPC2, MCF2L2, STAT3, HS6ST1, ZMIZ1, MTSS2, KCNJ5, AMIGO2, SPPL3, CFAP91, PRR5, HERC4, SLC16A9, SSBP3, TAF1, XIAP, SMAD2, SIGLEC11, ABLIM2, PITPNM3, ZNF148, KAZN, TMEM171, RMDN2, DPP4, OTULINL, EXOC4, KIF1C, ARK2C, SPATA2, CHMP4C, RALYL, CD226, USP22, CTNND2, TNKS2, ISOC2, IL34, SPART, LDLRAP1, HMG20A
Column: 41536_2025_418_MOESM11_ESM.xlsx-Tissue_marker_genes_human_ECs-Spleen

Genes (42): HMOX2, GLRX3, ARF4, RAB12, STK38L, GPR68, AOPEP, ATXN1, NDUFV2, PAIP2, TANK, ITPKB, SURF4, TBL1XR1, RASSF1, F3, PPP4C, TGFBR1, BCL10, RHEB, SLC7A11, SDE2, MAPRE1, MMP10, SIN3B, CCNG2, GRPEL2, ZC3H12C, LAMC2, CDC42, RPL27, UBQLN1, SLC35F2, PDLIM5, USP31, MYO5A, CSF1, MAN2A1, RPL17, NOL4L, COL13A1, RANBP9
Column: 41536_2025_418_MOESM11_ESM.xlsx-Tissue_marker_genes_human_ECs-Skin

Genes (58): PRDX6, SPAAR, TMEM109, AFDN, REEP3, TNNC1, ACTC1, MYL3, HSPB7, ATP5MC1, EMC10, RDH10, SLC15A3, CRELD1, SYT11, NDNF, COX7C, NPPA, LAD1, PARVB, EEF1A2, SLC25A4, WDR13, SRARP, ACSL3, MYL4, PPP1R14A, JAG2, CPAMD8, NT5DC2, ANKRD1, RPS27L, PPIC, ENO3, MRPS18A, RAPGEF1, BSG, UQCRQ, HSPA12B, CRELD2, CNOT8, PDZD2, FBN2, NEBL, TMEM184B, PALM, NDUFA3, PIP5K1C, AFP, SCAMP1, TSPAN18, TNNT3, CDK2AP2, TNNI1, SORBS1, TNNT2, CNOT6L, PLAGL1
Column: 41536_2025_418_MOESM11_ESM.xlsx-Tissue_marker_genes_human_ECs-Heart

Genes (27): MED4, EVA1B, IFNAR1, CTRB1, ORAI2, PLCB1, CEBPG, PASK, CPB1, CEL, KLK1, CELA3A, SMAD9, CYSLTR1, SIPA1L2, CYYR1, OFD1, CELA3B, PGGHG, EHD4, PRSS3, CPA1, CPA2, PRSS2, IQCK, ABI3, RB1
Column: 41536_2025_418_MOESM11_ESM.xlsx-Tissue_marker_genes_human_ECs-Pancreas

Genes (36): SERPINH1, HSPE1, ZFAND2A, EIF5, UAP1, BAG3, TAF7, GPBP1, CDKN1A, MAP3K8, TCP1, KDM6B, CHORDC1, DNTTIP2, HSPD1, CCL2, SLC2A3, CACYBP, NOP16, EIF4A3, DNAJA1, GGCX, MRPL18, TSC22D2, UBB, AHSA1, HSPA4, THBD, CKS2, PTGER4, EMP1, SERTAD1, DNAJB1, IL6, TRIB1, SDCBP
Column: 41536_2025_418_MOESM11_ESM.xlsx-Tissue_marker_genes_human_ECs-Muscle

Genes (41): CD109, OCLN, NDFIP2, ARHGEF10, B3GALNT1, UNC13B, INPP5K, PLLP, VIPR1, SOSTDC1, PRPSAP1, FAXDC2, MARVELD2, PTTG1IP, VAMP3, CD274, TMEM100, NAPSA, TPST2, ARC, PPARGC1B, CTTNBP2NL, ADGRG6, ATP6V1G1, AFF3, S100A3, SLC6A4, CSRNP1, HPGD, PON2, TMEM165, MEIS1, NEDD9, CDC25B, MBOAT2, ADGRL2, STXBP6, EPAS1, ACYP1, CMTM8, ADRB1
Column: 41536_2025_418_MOESM11_ESM.xlsx-Tissue_marker_genes_human_ECs-Lung

Genes (43): WLS, OMD, KAT7, ST7, ZNF362, TKFC, SLC22A17, CALHM2, ELN, ABITRAM, GOLM2, TMEM9, VPS72, TRPM4, FLOT2, HEATR5B, RTL8B, PIGL, LMBRD1, SOCS5, HMGN2, BTBD2, RIPOR1, TSPYL4, OGN, GTF3C5, SULF1, CDH23, TRAFD1, LTBP4, BMP4, NCSTN, IL18BP, PIAS3, ELOVL1, LAMB2, METTL17, VTA1, A2M, PLBD2, SPIN1, AP1M1, TRPT1
Column: 41536_2025_418_MOESM11_ESM.xlsx-Tissue_marker_genes_human_ECs-Vasculature

Genes (48): BKGD, SULT1C2, FXYD2, WDR72, TSPAN1, EMX2, SOST, PAX8, BICC1, SH3YL1, PKHD1, DCDC2, MUC20, SUCNR1, ADGRF1, COL4A3, EPB41L1, KCNJ16, SLC3A1, HOXB3, PAX2, OGDHL, BBOX1, SCNN1A, POU3F3, CCDC198, CDH16, PRKCA, SCIN, TMEM213, ACSM2A, CYFIP2, PTH1R, CA12, CYS1, CA2, MACC1, SYTL2, CLCNKB, PCSK1N, CRYZ, SLC26A7, FAT1, HSD11B2, ANK3, PTGER3, ATP6V0A4, LRP2
Column: 41536_2025_418_MOESM11_ESM.xlsx-Tissue_marker_genes_human_ECs-Kidney

Genes (199): BCAM, TFPI, TNFRSF4, PRSS23, BTG2, TNFSF10, FAM124B, SYNJ2, CSGALNACT1, COL15A1, GULP1, EFNA1, CMTM6, MYO10, SIPA1L2, MYL9, SRP14, NRP1, CYSTM1, PLLP, CD58, SYT11, MCAM, ADAM15, TSPAN7, LMCD1, NHERF2, NAGK, ATP1A1, ADAMTS9, VSIR, ACVRL1, COL18A1, SARAF, OCIAD2, RNF19A, CXCL12, IL32, AQP1, RRAS, SCML1, EPAS1, IGFBP2, PDLIM5, ELMO1, LAMA5, CLEC14A, CD93, RHOB, RPS6KA2, SERPINE2, GPIHBP1, ELN, F11R, CFH, VIM, ENPP2, PODXL, LEPROTL1, FBN1, FILIP1, SELENOW, ID2, IL11RA, OAZ2, PGF, ACTN4, CRIP1, TNFRSF1B, C1orf115, MGP, COBLL1, SDC3, FBLIM1, SEMA3G, FILIP1L, DST, TES, UNC5B, JAG1, CDC50A, MAST4, THSD7A, PTPRB, TSC22D1, FAM13C, PDLIM1, IL33, PIK3R3, BST2, PLPP1, ARL15, TUBB2B, LTBP4, MSX1, TGFB2, SRGN, NOTCH4, RGS3, ABLIM1, TMEM47, IGFBP3, SULT1E1, SAT1, SOX6, IL3RA, NPDC1, UACA, GJA5, ARGLU1, TPM2, SYNPO, CDH5, EGR1, SWAP70, ECSCR, MMRN2, PREX2, S1PR1, C1orf54, PECAM1, JAG2, CAPZA2, DOCK9, KCTD12, EFNB2, TSPAN2, SOX17, CAVIN3, PREX1, PCSK5, IGF2, ESM1, GLIPR2, GJA4, PALMD, SMS, ACKR3, HSPG2, DUSP1, SLC14A1, CLIC4, HEY1, MECOM, ITGA2, GPRIN3, CCN1, DLL4, GALNT18, CD46, CLEC3B, PPA1, LRP6, TM4SF1, CGNL1, CCDC88C, RBP7, EFCAB14, CAV1, HES4, EMP1, PRND, LAMC1, CLDN5, INSR, MYCT1, SOX18, VEGFC, PKIG, STOM, CTHRC1, LRATD1, NUDT14, ADGRL4, ID1, APLP2, B3GNT2, CXCR4, PDGFB, DEPP1, TAGLN2, TUBB2A, PIK3C2B, EDN1, BTNL9, CAV2, CD9, DARS1, SOS1, FBLN5, LY6H, MANSC1, SMAD6, HEG1, JAM2, NOTCH1, EXOC6, MMP2, CAVIN1
Column: 41536_2025_418_MOESM12_ESM.xlsx-Artery_Afferent_arteriole-gene

Genes (117): LIFR, PLAT, TSPAN7, CCN1, MYO6, DUSP11, IL6ST, SQLE, TM4SF1, TGFBR2, GPX1, NOSTRIN, FOLH1, BTNL9, HBEGF, IGFBP5, IFITM2, PLPP3, ESM1, KIF5B, OIT3, CARHSP1, RGL1, TBX3, LDB2, GIMAP7, HPGD, IER2, FLT1, PDGFD, KDR, CD9, RND1, EHD3, FABP5, NHERF2, TFPI2, EPAS1, HOPX, TPRKB, IFI6, TNFSF10, SGK1, LEPROT, AKAP12, ITGA8, TM4SF18, PHACTR2, SPRY1, CPM, TSPAN15, ADAMTS5, IRF1, MGST3, NQO1, FCN3, GMFG, CCND1, JUNB, ZFP36, THBS1, ADGRL4, POMP, CA2, TSPAN12, MYL12B, TIMP3, SEC14L1, PLPP1, CDH8, HEY1, IFIT3, LHFPL6, DUSP1, C3orf70, HECW2, SPRY4, CXCR4, IQGAP2, ITM2B, UBE2J1, GADD45B, LBH, BST2, NPR3, HIBCH, CRHBP, ADM, CAPZA2, NRP1, DLL4, LPAR6, HES1, PIK3R3, NUCB2, EMCN, CMTM8, CDH13, OAZ2, RSRP1, SERTAD1, ADAMTS1, GJA5, RBP7, COL4A1, RILPL2, SPARC, TUBA4A, TMEM204, EFEMP2, COX17, TMEM47, TCEAL9, PON2, RGS3, IDI1, SOCS3
Column: 41536_2025_418_MOESM12_ESM.xlsx-Glomeruli-gene

Genes (80): TMBIM1, TAGLN2, TIMP3, EBF1, EMCN, CD59, AQP1, TCIM, RHOB, NR4A1, FOXP1, LMNA, ADAMTS1, IL32, SPTAN1, GLUL, NID2, CAVIN3, GSN, ATP1A1, RASGRP3, SOX17, CDC50A, EDN1, GABRA2, SLC6A6, ADCY4, KLF2, RNASE1, ADAM15, TRIM2, UNC5B, MRPL33, LAMA5, THBD, SOS1, PI16, CHRM3, HPGD, SGK1, EDNRB, PDGFB, CD34, RAPGEF4, SERPINE2, BCAM, EFNB1, PODXL, KLF4, ADAMTS6, CLASP2, LIMS2, CRHBP, TBX3, ZEB2, TSC22D3, TGFB2, S100A6, SSUH2, CD109, HEG1, COL15A1, SLC12A2, SPTBN1, ETS1, EMP3, TSPAN13, FAM13C, PREX1, PLPP1, NHERF2, CD58, CELF2, CRIP1, TMEM47, IL6ST, CD9, ARID5B, FN1, VEGFC
Column: 41536_2025_418_MOESM12_ESM.xlsx-Efferent_arteriole-gene

Genes (72): CTSC, SELENOP, LYVE1, LPAR6, TXNIP, EPB41L3, FLRT2, EDN1, SELP, COL21A1, SEMA6A, BST2, TSHZ2, EPAS1, PLTP, ITM2A, PDIA5, ENG, ARL4A, VWF, CLEC14A, NR2F2, LTC4S, IL33, CTTNBP2, IFI27, SEPTIN6, CRHBP, LRATD2, GIMAP8, ACKR5, MAFB, APLNR, DAB2, PLAT, IGFBP7, MAF, FBN1, TFF3, NRN1, NRP1, EEIG1, ST6GAL1, SAT1, CNTNAP3B, GPM6A, DNASE1L3, GASK1B, TGM2, CPE, CAVIN2, FSTL1, PDK4, NR2F1, ENTPD1, PTGDS, ANXA1, NTS, RNASE1, CALCRL, PROCR, MARCKS, RAMP3, GIMAP4, GIMAP1, IFI44L, SLCO2A1, CCL14, CCL21, GIMAP7, ATP8A1, TFPI
Column: 41536_2025_418_MOESM12_ESM.xlsx-Vein-gene

Genes (386): CALU, RNF152, PDLIM4, MTCH2, ADIRF, ATP2B4, ASGR1, ABI3BP, PLSCR4, NUPR1, FOXP1, ATP5MJ, GGTA1, IL1R1, COX14, SAT2, IFT25, PEAR1, GTF2A2, S100A10, DST, ACTN1, PTPRE, KCTD12, RELN, FILIP1L, DPP4, ECSCR, RHOJ, MAN1A1, PCLO, PRKAR1B, NR1H3, UBE2E1, LIMD2, VEPH1, H2AC6, TSHZ2, UGP2, PACSIN2, TXN, NEDD8, PLEKHA4, BORCS7, SH3BGRL3, TFPI, SVIP, TM7SF2, PPDPF, AKR1A1, CREM, MPP7, LYVE1, FZD6, IMP3, POLE4, LIMS1, ABLIM1, DSG2, PPARG, CD151, PTGDS, MSRB3, CLU, PPIC, MSMO1, SLC7A1, MCUB, BET1, KBTBD11, PDPN, CAVIN1, MFAP2, TBC1D15, ATXN7L3B, EDEM2, ALDH2, RBP1, LIPA, REEP1, WWTR1, GUCY1A1, EFEMP1, ROBO3, RAB11A, SNCG, DIPK2B, PRPSAP1, STON2, FAM3C, COX16, DSP, AK3, SLC30A3, FAM174B, GDF15, UCP2, PPP1R2, NDUFS7, NEXN, PLAAT3, VKORC1, UBE2L6, SUMO3, HMOX2, COX20, FTH1, ELK3, PRSS23, CTHRC1, C6orf141, IL33, CXADR, GALNT1, GNG12, DNAJB4, NPC2, CTSL, ELMOD1, OSBPL1A, ANXA5, RASSF9, INSIG1, UROS, TAX1BP3, MORN2, DBI, KCTD17, EDN1, CCL14, NUDT4, GRN, PON2, AKAP12, SQSTM1, ERG28, LAMTOR1, SNW1, VPS35L, ATP5F1E, CORO1C, ALDH1A1, MFNG, SNX2, PCBD1, NFATC1, FAM162B, PARD6G, TSPAN5, TCTN3, GPR146, PRXL2A, CYB5R3, GALNT2, MAP1B, MEOX2, ENSA, UFC1, CD9, IGF1, PPFIBP1, TPD52, CCDC47, FABP4, SLC40A1, STAB2, SFXN3, SELENOW, RALGAPA2, GAMT, HMGCS1, LGALS3, CCDC80, TIMP2, COLEC12, HOXD9, LBR, SYNGR2, ELF1, LY6E, CYTL1, COL9A3, UQCR10, TAC3, WNK1, CNTNAP3B, C1orf21, MMRN1, ZNF521, TGM2, MAP4K2, PDE1A, PEPD, PROCR, TFF3, CAV2, BCL10, ACADS, SUMF2, SLC45A3, ITGA2B, CRTAC1, PTGS1, CTSD, MKKS, ENOSF1, THBS1, CD36, ADI1, USP14, NRP2, MGST1, PDLIM1, DSTN, NNMT, CAPZB, PTX3, POLD4, PEF1, GSTK1, PGM5, NNAT, REXO2, POLR2L, HSD3B7, SNAP23, SKAP2, EPS15, MRPS6, STOM, PPHLN1, CFI, RSPH4A, DCTPP1, DYNLT3, PDE4B, TNFSF10, VIM, POSTN, TSPAN4, UBE2E2, HSPA6, MRPL57, ANGPT2, ZNF32, KLHL4, GJA4, IL7, TNXB, ELN, CST3, EHD2, ACAT1, NAA38, CTSH, OPTN, SCN3B, FTL, HMGN3, SHC1, ADD3, NTS, THEMIS2, DKK3, CTSA, VCAN, MEDAG, SEC11C, ITGAV, SHFL, NTAN1, PIK3IP1, DAB2, LSM3, LYPLA2, CH25H, NUCB1, CCL21, HEBP1, CD47, FDFT1, SLC38A1, TSN, COL18A1, TRAPPC6A, OMG, SIRPA, DUSP3, DMTN, KPNA3, ARL2, NFIB, PALLD, PSAP, CAVIN2, SERPING1, STXBP6, FLNC, BLCAP, GPM6A, HNRNPA1L3, SLC38A4, SPHK1, OLA1, UBR3, FBLN2, LTBP4, KRT18, PLEKHJ1, NR2F1, MAGI1, BLVRB, LGALS9, TXNIP, HAPLN3, CAV1, PLAC9, BMX, APRT, RCAN1, LAPTM5, IL6ST, CPT1A, SULF2, CCN1, SMIM12, SELP, LY96, CRACR2B, ALDH3A2, RAB11FIP1, GABARAPL1, TRMT9B, KLHL3, CYCS, RNMT, SQOR, AKR1C1, PIR, HEXB, ANXA4, FLRT2, GIMAP5, TMT1A, CD59, CISD1, ANAPC13, NR2F2, SMIM30, LAMTOR2, ARL4A, NDRG1, SERPINB9, MDFIC, ATP6V1D, FABP5, MBNL1, TMEM123, NFIA, HIGD2A, PERP, OXCT1, DOCK5, FILIP1, ZFYVE21, GJA1, KDELR3, PKHD1L1, SEMA3A, TMED3, ATP6V0E1, GABARAP, VWF, NRN1, RAB6B, EPB41L2, FBN1, BZW2, PROX1, SEPHS2, TIMM8B, S100A13, AMD1, PPP3CA, SNCA, COPS4
Column: 41536_2025_418_MOESM12_ESM.xlsx-Lymphatic-gene

Genes (401): KIF14, MCM2, CIT, RTN3, MELK, SNRPA1, OIP5, DCTN3, RRM2, ATAD5, CENPK, ANP32E, SNRNP25, CAPG, PRKDC, GLO1, H2AZ2, SNRPD1, STMN1, CSE1L, CSRP2, HPRT1, FBLN1, RHNO1, CDC6, HADH, LMNB2, POP7, GTSE1, NCAPH2, SGO2, PSMC3, FAM111B, TMEM106C, MACROH2A1, HAPLN1, HNRNPD, HNRNPR, FANCI, KIF2C, RAD21, AKR7A2, TUBA1B, VDAC3, SUPT16H, PEG10, SPC25, UHRF1, MCM6, HACD3, CDKN3, HMGB3, SMC3, EXOSC9, PBK, PIMREG, MKI67, H1-1, ANLN, UFD1, NME4, WDR76, KIF22, PA2G4, CDT1, SNRPB, GINS2, CCDC18, TUBA1C, TTK, GGH, NONO, PAFAH1B3, NDUFA6, BRCA1, NCAPH, ITGB3BP, SGO1, PHGDH, NUF2, PRIM1, HMGA1, CIP2A, PPM1G, PAICS, FANCA, TUBG1, PGAM1, LBR, ARL6IP1, KPNB1, RAB5IF, ACYP1, CENPQ, BCL2L12, RAD51, KHDRBS1, IKBIP, TPGS2, DNAJC9, SNRPG, CKAP5, TIMM10, FANCG, PHIP, CENPN, MCM3, PKM, CCNA2, SIVA1, H1-10, RPA1, SPAG5, CBX5, AHCY, RAC3, SRSF10, H2AZ1, CDC45, CALM3, DYNC2I2, ANAPC11, NSD2, CCNF, TYMS, DDX39A, BARD1, RPA3, DTYMK, HINT2, C21orf58, TCF19, H1-3, LMF2, PSME2, ARHGAP11B, HP1BP3, RPA2, NUDCD2, MAGOHB, PARP1, RNASEH2C, ASF1B, ZWINT, SAE1, AKR1B1, MXD3, CCNB2, UBE2T, MZT1, CENPW, RFC5, ATAD2, NAP1L4, IMPDH2, SPDL1, MYBL2, DHFR, HMGB2, SLBP, CENPA, PHF19, MT2A, CDK1, NEK2, FBXO5, NCAPG2, NOP58, DSN1, CCDC14, ACTL6A, LSM4, SSRP1, G2E3, DNMT1, CDCA8, NME1, CYCS, SKA2, SACK1D, SMS, CMSS1, CACYBP, CCT5, VBP1, BRCA2, CDK4, KIF20B, PLK1, SMC2, FANCD2, PMF1, CBX1, RFC4, H1-2, ZWILCH, CDC25B, CDCA5, SDF2L1, CHAF1A, SLC25A5, TK1, RAN, ILF2, MZT2B, XRCC6, TROAP, SEPTIN10, RAD51AP1, H2BC9, ILF3, KIF15, UBE2S, LIG1, DBF4, DCK, FEN1, CENPM, NASP, GGCT, IFT25, LMNB1, ORC6, BANF1, YWHAQ, NCAPD3, TMPO, CKS1B, MCM4, CLSPN, CENPF, UBE2C, CKAP2, COX5A, RFC1, REEP4, BUB3, CCNB1, RANBP1, CISD2, AURKB, ARL6IP6, PARPBP, RHEB, IDH2, KIF11, CMC2, PTTG1, NDC80, LSM5, KIF20A, PSIP1, CKAP2L, PRR11, RPL39L, PCNA, MND1, DEPDC1, NOP56, MZT2A, TACC3, KIFC1, BUB1, MRPS11, CARHSP1, HDAC2, HELLS, SMC1A, PIN1, CDK2, FOXM1, EIF4EBP1, RFC3, CDCA3, CNIH4, NUDC, ACOT7, ESCO2, MAD2L1, GMNN, NUDT21, CCDC34, COX8A, TEX30, MTHFD1, RNASEH2A, COMMD4, RASSF1, MCM5, KNSTRN, NCAPG, CDC20, TPX2, MMS22L, MAD2L2, EXOSC8, MGME1, TALDO1, HAT1, PRC1, SUZ12, TECR, UQCRC1, YEATS4, NUP107, ECT2, H2AX, XRCC5, ANP32B, BTG3, SNRPD3, THY1, NRM, RAB8A, RNASEH2B, PSMD14, NCAPD2, DDT, ASPM, CENPU, CENPE, EMC9, MIS18A, CKLF, VPS29, NUCKS1, VRK1, LSM3, TRIP13, MIS18BP1, TUBB, HNRNPAB, POLD2, RUVBL2, CDK5RAP2, BIRC5, P4HB, CEP78, DEK, HMGN2, RFC2, GSTO1, USP1, TMEM237, FAM111A, PSMC3IP, COA1, CCDC167, HAUS1, PKMYT1, RNF26, DIAPH3, ARHGAP11A, CDCA7, SPC24, TUBB4B, GUSB, JPT1, RRM1, RBBP4, BUB1B, MANF, TMEM160, PSRC1, TUBB6, KIF4A, DLGAP5, PCLAF, CDCA4, H4C3, MCM7, CKS2, CHEK1, SMC4, POC1A, UQCC2, CEP55, CENPH, HMMR, POLD3, NUSAP1, RALY, RACGAP1, KNL1, SHCBP1, HDGF, TMEM14C, HJURP, NUDT1, KIF23, EZR, EZH2, EBP, DUT, CDCA2, GPAA1, AURKA, MCM10, RBBP7, TOP2A, KPNA2
Column: 41536_2025_418_MOESM12_ESM.xlsx-Proliferation-gene

Genes (120): EFNB2, GJA5, CGNL1, CD9, LRP6, GABARAPL2, RHOB, MPPED2, FILIP1L, B3GNT2, GNAS, ARL15, COL15A1, SAT1, FBN1, TNFRSF1B, PPA1, SOX13, C1orf115, MMP28, COBLL1, MSX1, ENPP2, CXCL12, CMTM6, ATP6V0E1, LAMA5, SMAD6, MMRN2, MYCT1, CAVIN3, MECOM, KCTD12, FBLIM1, PIK3R3, CFH, FNDC3B, NRP1, VEGFC, PDLIM1, GLUL, ID1, SEMA3G, PLLP, SOX5, TM4SF1, IL3RA, PCSK5, TPM2, FILIP1, TSC22D1, SOX17, CAPZA2, SOX6, MANSC1, CD58, JAG2, TSPAN2, SRP14, DLL4, HSPG2, ATP13A3, ATP1A1, CALCRL, LTBP4, ARGLU1, TFPI, APOA1, OCIAD2, PREX2, SELENOW, SLC45A4, HEY2, IL11RA, FZD6, PTPRB, PALLD, PCMTD1, NHERF2, BST2, ADAMTS9, SYNPO, DIAPH2, ID2, PIK3C2B, CTNNAL1, PDLIM5, EFNA1, SCML1, EDN1, HEG1, IL33, DSTN, MMP2, EXOC6, ESAM, GJA4, PALMD, MERTK, TES, STOM, EPAS1, SERPINE2, SULF1, FAM124B, EMP1, CLEC14A, ALPL, A2M, THSD7A, SRGN, OAZ2, CD46, HES4, TGFB2, RAMP2, PLPP1, SYNJ2, NUDT14, MET
Column: 41536_2025_418_MOESM13_ESM.xlsx-shared_marker_genes_arterial_EC-JAG1

Paper: PMC12216864 (part 2 of 2)
